Paper: PMC8821103
Source: Rummagene, which extracts columns of genes from supplementary tables. Genes are given as human symbols even where the study used another organism, and not in the table's order.

Column: fendo-12-826667.nxml--Gene
Caption: the TCGA PAAD dataset for differentiating pancreatic cancer diabetes from non-pancreatic cancer diabetes ( **Table 1**)  Feature gene extractionRASIP1CCDC30TTC30BPSENENIKZF3SETDB2HCN3TMEM190EEF1A1P5C6orf62
Genes (8): RASIP1, C6orf62, CCDC30, HCN3, TMEM190, SETDB2, PSENEN, IKZF3
